Paper: PMC3796061
Gene lists read by software from the paper's tables and supplementary files (Rummagene). Names were converted to human gene symbols, whatever the organism studied; row order is not kept.

Column: v1.xml-Table_2-Gene
Genes (6): ABCA1 BCL3 LPL APOB OCA2 CETP

Column: v1.xml-Table_3-Gene
Genes (7): CETP MAFB OCA2 LIPC LIPG ANGPTL3 FADS1

Column: v1.xml-Table_4-Gene
Genes (8): OCA2 ABCA1 PCSK9 BCL3 ANGPTL3 FADS1 LPL CETP
